Gene lists read by software from the paper's tables and supplementary files (Rummagene). Names were converted to human gene symbols, whatever the organism studied; row order is not kept.

Genes (1356): CPNE1, CORO1C, WDR11, SRRM2, SLC25A24, COL18A1, GOT2, OGFR, PSIP1, EIF4A1, BZW2, CCT5, SLC30A7, HNRNPAB, CAPZB, MRPS18B, MYO6, CAPRIN1, MRPL46, ERLIN1, TMPO, PDPR, OXCT1, CCT7, EHHADH, AZGP1, FN1, RPS9, EEF2, EIF2S1, LAMA3, SSB, UFD1, NAP1L4, DDB1, CCAR2, EIF3L, HDGF, IMPDH2, VPS35, GGH, RFC5, AATF, SNRNP200, HNRNPDL, SEPTIN10, SSRP1, NACA, ATL3, TLN1, PSMC3, DHX15, COL12A1, EIF4G1, RCN2, USP5, LMNB2, ASTN1, PSMD1, SRC, YLPM1, UBR5, USP14, LMAN2, TFG, EXOSC2, SERPINA12, VCL, ITCH, POLRMT, UBA1, AIMP1, ATP5F1C, NUP155, AP1M2, GNAI3, EIF3M, DDX47, GFM1, PNPLA6, SYMPK, VAPA, RO60, LAMC2, ABCB10, NBAS, YWHAB, IQGAP1, PPIB, FXR2, HSP90AA1, SEC16A, EMD, PNP, DPYSL2, PITRM1, LBR, PKM, TARS2, EIF3A, NDUFS2, PSMD14, PDIA6, NPLOC4, JUP, AFAP1, RPL13, MTCH2, EDC4, UGDH, RNH1, NSDHL, GSTP1, CAP1, STAU1, PDCD6IP, MTHFD1L, PPP1R10, TRIP11, DNAJB6, H1-1, PRPF6, STAT3, DPP9, CTSB, NPC1, FDPS, FEN1, CNOT12, BCAS2, NUP54, RPL15, COMT, POLR1C, DSC3, TEX10, MRPS34, PYGB, MYH14, KIF11, DDX10, PMPCA, INTS6, RFC1, NUP107, XRCC5, RPA1, RAD23B, PKP3, SMS, U2AF2, DDX51, APOOL, PRKCSH, DDX24, TGM1, GOLGB1, GLS, VDAC3, SCAMP3, KIF2A, RPL4, PALLD, DDX5, HSPH1, DHX29, MRPL1, HSPA4, NCSTN, ITGAV, PRPF4, G3BP1, ME2, HNRNPL, PTK7, AKAP8, LAS1L, PSMD6, ATP2B1, SERPINH1, MBOAT7, VAPB, TMOD3, ACOT9, PSMD5, TPBG, NMD3, LRRC1, PSMD2, RPL7, ALDH7A1, OGDH, ASPH, DLAT, DAPK3, NIFK, TACO1, GPRC5A, ARG1, DBNL, MRPL39, COPE, LONP2, SEC31A, NOP58, CTTN, CPSF3, PRPF8, GLUD1, SQLE, GET3, DNAJA3, SRPRB, PLIN3, GTF3C5, HSDL2, DHRS4, TES, NUMA1, IFI16, RPL6, SLC25A3, NPM1, MRPL44, PDIA4, SEL1L, SYNCRIP, EIF3F, REXO4, MYO18A, MDH2, RB1, POP1, MRPS31, GPI, MSH6, DSP, SLC16A1, IDH3G, SUPT16H, ACO2, NDUFS3, SGPL1, LONP1, RACK1, SARNP, MSH2, IRF6, PFKP, DDX6, TOP2A, RBM6, DDX17, CSNK2A2, CORO2A, KHSRP, PLOD1, BCAP31, SF1, ACTR1A, TJP2, PSMD7, UBA2, ALDOC, RMDN3, EIF4B, SF3B2, MAOA, ACTB, PFKFB3, MED16, CDK1, SMPD4, NOP2, ABCC1, POLDIP3, RTRAF, DGKA, TM9SF3, MAT2A, EMC2, SNRPB2, PYCR2, ABCE1, SCFD1, CPNE3, HNRNPK, NSUN5, TAF4, EZR, SBF1, LDHA, CCNT1, OPA1, RARS1, ELAC2, PRDX6, COL17A1, MCM6, UGP2, TPI1, UQCRC2, FXR1, PCNA, MACROH2A1, BCS1L, PRPF40A, HDLBP, RBBP7, SSR1, CNP, VIM, SRSF6, FIP1L1, TECR, LAD1, ITGB6, ANO6, EIF6, PRPF31, GTF2F1, APMAP, FDXR, PRDX2, EBNA1BP2, EPS8, MRPL4, SCRIB, H1-4, PDE12, ACACA, FAF2, PDS5A, GORASP2, RSL1D1, RBM10, SLC75A1, MCU, NOC3L, KPNA1, DSC1, ILF2, RABL3, GART, STRBP, MRPS27, PRDX3, ALDH6A1, DCTN1, MICAL2, HDAC1, CTNNA1, POLR2A, KPNB1, PAWR, ALYREF, USO1, AP1B1, FAR1, FYTTD1, GDI1, MRPL38, SRSF2, HNRNPA2B1, VWA8, EMC1, GTPBP6, ERP29, SUN2, ARPC2, PTGR3, COPG2, LARS1, COPB1, CPSF6, ZNF326, TMEM214, GCN1, XRN2, HSD17B4, STOML2, YBX1, KPNA6, DNAJB11, SUPT5H, TUBB8, POLR1E, ATAD3A, GOLGA2, ACAA2, STK38, LMO7, DOCK4, RRP1B, RCN1, PITPNA, GTF3C4, AP3B1, ALDH4A1, TP53BP1, ETF1, SMARCA4, RBM25, CPSF1, ACSL3, MYOF, LARP1, ATP1A1, SCYL2, ANXA3, COPA, NUP50, ALDOA, CTBP1, PML, PSMC6, STT3A, CARS2, NSUN2, FH, IGF2BP2, SRP54, DHRS7, EXOSC4, NAE1, RPL13A, TUBB, ITGA2, CSTF3, ATP5PO, FAT2, PLRG1, EIF3B, TIMM50, RPL19, NOM1, ENDOD1, MYH9, RPL5, PFKL, DDX49, WDR36, PIGR, BASP1, NUP205, SQOR, ABCD3, FBXO32, LRPPRC, NCBP1, ALDH1B1, SRSF3, NARS2, SMARCE1, XAB2, PYCR1, NT5C2, SPTLC1, PGD, SNW1, NNT, RAD21, RPL10, IGF2BP3, SLC7A5, CCT3, RECQL, POFUT2, MTA1, ANXA7, CALR, H1-10, FAM91A1, MTHFD1, ATP1A2, ANXA11, LRRC59, NUDT5, NUP133, CYB5R3, GRHPR, DNAJC10, GNL3L, HNRNPF, SART3, MCM4, TP53, CES2, PELP1, MVP, KRT18, HSPB1, PALM2AKAP2, ANXA5, LRPAP1, SLC27A4, DHCR24, PLEK2, BCKDHA, CDC5L, ANXA1, HK1, EIF3I, HADHA, CBR1, PPHLN1, PDS5B, MAP7D1, NUCLEOLIN, DDX31, ROCK1, DLG1, CMAS, USP7, IDH2, YME1L1, PHGDH, P4HA2, CSTA, MSN, RHOT2, PRKDC, RBM28, DHX30, TMED9, ETHE1, HNRNPA0, NDUFS1, AP2A1, TFB1M, MRPS2, HSPA8, NUP85, CCDC137, CAPN1, CCAR1, EMG1, GATAD2B, RPL3, KTN1, NOP56, STK38L, GPD2, PRMT5, ACBD3, FDFT1, LRRC8A, MCM2, ALDH9A1, PLXNB2, G6PD, PPM1B, NAP1L1, VAT1, HSPA1A, DDX23, S100A2, PDHB, ADAR, MYO1B, CTNNB1, FRYL, PRMT1, RDH14, NUP153, H1-2, DDRGK1, OXA1L, FAM120A, TRIM32, PPP1CA, EMC3, COL7A1, PIGS, EIF4A2, LDHB, HNRNPA3, ECH1, CSTF1, PPP1R12A, BLVRA, RPN1, IDH3B, MYH10, IGF2R, PTPN1, SERPINB5, ACAT1, RPS3A, YTHDC2, FGD4, UFL1, NCKAP1, UNC45A, FARSA, SRP72, RBBP4, WDR3, TTLL12, SLC4A7, ARHGEF10, FKBP10, SFN, PLAA, ATP1B1, ATP13A2, CDH3, CAPZA1, ZFR, FKBP9, MGA, PSMD12, RPL10A, TMEM165, ESYT2, SRSF9, SAMM50, MYBBP1A, THOC2, TSFM, ESYT1, NAPA, GYS1, VDAC2, TUBB3, ATP2B4, KRT19, SARS2, ILKAP, LEMD2, HSP90B1, GTF2I, OAS3, PSMC5, UBAC2, PPIL4, LIG3, TRIM21, MOB2, KIF5B, QPCT, AHNAK2, AARS1, DNMT1, KRT6B, CLIC1, IGF2BP1, DDX39B, CHD4, STOM, HDHD5, DDX41, ZC3HC1, CEBPZ, BUB3, NOL10, PUF60, RBM14, LETM1, POLR2B, ATP6V1B2, ODR4, DSG3, AFDN, NOP14, CKAP5, TMEM43, TALDO1, SEC24D, ITGA6, SEC24B, YWHAH, SLC1A5, ZMPSTE24, EXOSC8, TMX3, PPM1A, ETFA, IKBIP, DBT, MTREX, DYNC1I2, EIF3G, HK2, RBM39, SLC25A5, AP2A2, MRPS7, POLR1A, SFXN1, THRAP3, ERGIC3, SFPQ, UQCRC1, FLII, EIF4A3, BCAT2, SEPTIN7, PWP2, SF3A1, NAT10, RPRD2, HNRNPD, THUMPD1, WDR77, STIP1, HADHB, DDX27, XRCC6, A2ML1, TPR, MCM7, CDC37, DDX46, TRAP1, DPM1, PSMD11, MTMR6, CD2BP2, PABPC1, TUBB6, PSME3, FLNB, OCIAD1, OSBPL8, RAD50, RPS8, CDH1, ITPR3, GLB1, PON2, DDX42, PIGT, PCBP1, HNRNPM, ACSL4, HSD17B12, MAP4, LAMC1, PKP2, PDLIM1, PLD2, RAI14, S100A9, STRN, RTCB, RANBP2, PC, PGLS, PGRMC2, PIP, RRBP1, MRPS5, MRPS30, INF2, PABPN1, ARPC1B, PARP1, AIFM1, PCK2, PSMC4, MAVS, TSLIG3A, WDR1, EEA1, H1-0, HACD3, SDHB, PSMD3, PLEC, RDH11, SUCLA2, RAB32, LRP1, ACSL1, SMC3, FBLL1, FKBP8, PSMA4, SLC25A13, FASTKD4, EIF2AK2, PCYOX1, AAAS, RPN2, MED23, LAMB3, RTN4, HNRNPH2, KDM1A, MRPL28, SPATA20, ACADVL, ATXN2L, SLAIN2, RAB3GAP2, AP2M1, QPCTL, ERP44, YWHAQ, ALG2, MISP, ACIN1, TKT, ALDH18A1, MYO1D, YWHAG, RPS3, DARS2, PTPRF, HSD17B10, AGO3, ILF3, FARSB, GTPBP4, SNRNP40, HSPA5, DCD, GNAI1, ITPRID2, HSPD1, MCCC1, RPRD1B, NFS1, ITGB4, ERO1A, NDUFA10, MCM3, SNTB2, OAT, ERLIN2, NDRG1, FKBP5, TIMM44, PTGFRN, AQR, EHD2, METAP1, GMPS, MRPS15, USP15, ADNP, KARS1, TPD52L2, GANAB, CAPZA2, TMX2, TOR1AIP1, GNAS, HYOU1, TMTC3, RUVBL1, PLOD2, SPTBN1, ITGA3, RFC2, TSLIG3B, EPRS1, MDH1, MRPL15, UGGT1, SBDS, MAPRE1, HP1BP3, MMP14, NBN, USP10, MYO5B, ARCN1, GALNT3, SPIN3, GSTO1, PRRC2A, COLGALT1, AP2B1, LMNA, SEPTIN9, SLC2A1, IARS2, ACTN1, CAVIN1, U2SURP, CLPB, MCAT, HUWE1, DNAJC13, EIF4G2, CALD1, DIS3, DLD, ALDH1L2, PSMC2, KHDRBS1, DDX50, PSMA3, PGAM5, VARS1, PPT1, ARHGAP21, SPTAN1, CRNKL1, PMPCB, PSPC1, FUBP3, PRPF3, HNRNPH1, RPF2, TJP1, ARHGDIA, LEMD3, HIBADH, ZYX, LENG8, SENP3, NDUFAF7, GRPEL1, NUP160, ALCAM, ELMO2, GNS, SEC24C, NUP214, BSG, AKAP8L, SERPINE1, M6PR, PDHX, UPF1, ANXA4, CHCHD6, ACOT8, DIAPH1, EXOSC6, FKBP4, CNN3, ZC3HAV1, SPTBN2, CCDC47, NUFIP2, TUBA4A, FUBP1, CALU, IK, ADD1, ACTN4, PYGL, MRPL37, ERGIC1, SLC35E1, SACK1H, MOV10, TRIM29, ALDH3A2, PGK1, PFKFB2, NCEH1, AFAP1L1, ACLY, HMGB3, SERBP1, LAP3, UFSP2, SEC63, PSMA6, TRA2A, CPOX, SACK1A, TXNDC5, DBN1, MRPS35, PDLIM4, CYB5R1, GOLGA3, GNL3, CS, PFAS, CORO1B, NANS, MRE11, MLEC, AK2, DARS1, PAK1IP1, MOGS, GRSF1, DHX37, TMEM209, PPP1CB, GDI2, GNB1, SHMT2, LRRC47, RBM17, ABLIM1, RPS6, HMOX2, PLD3, DNAJA2, SF3B3, AGK, SPECC1, ATP6V1A, PRDX1, CAPN2, UBR4, GNAI2, SMU1, MACF1, BRIX1, DPY19L1, MRPL19, TPP1, SRP68, CD109, DEK, EIF3E, PBRM1, PDIA5, LYZ, ELAVL1, PAPSS1, MYO19, NGDN, TAMM41, ACAA1, SCARB2, EPB41L2, LMNB1, YWHAZ, HACL2, HNRNPC, MRPL24, EEF1D, BLMH, POLR1B, STX7, DHRS7B, IDH3A, AHCY, PLOD3, SLC3A2, LLGL1, SLC25A12, TARDBP, OSBPL3, RBM19, NCLN, GLG1, FASN, DHX9, MCM5, COPG1, EXOSC10, LTF, PRPF19, AARS2, SLC25A1, MFAP1, EPHA2, PA2G4, GAPDH, MAN2B1, DSG2, ATG9A, SUPV3L1, WARS1, DNAJC11, SUMO1, SURF1, FBL, TUFM, HSPA9, NUP188, NUP88, LAMB1, SON, IDH1, CKAP4, ACTR3, PTBP1, SLTM, SRSF1, DAP3, AP1M1, P4HB, TXNL1, SND1, CAPG, LMAN1, GTF2F2, FSCN1, CDV3, TPM4, COPB2, EGFR, CLPX, TPM1, LUZP1, CANX, PUS1, NONO, CD44, GSDMA, LAMP1, HM13, GOLGA4, VPS13B, DPP7, ACAD11, TRIM25, RAB34, SAP30BP, GTF3C3, CAVIN3, POLR3A, NXF1, MCCC2, RPS2, CCDC88A, PRDX4, SPOUT1, PPP2R1A, MTDH, TRA2B, CCT4, DDX18, HNRNPUL1, PSMD13, AGRN, SFXN3, TCP1, LSG1, ATL2, EFTUD2, CSNK1A1, EEF1G, PSMC1, TOP1, DHX8, DKC1, DLST, LDLR, IARS1, EIF3D, TMX1, MYO1C, SF3B1, PHB2, GNB2, SDHA, SRRT, PNPT1, XPO1, CAD, ATP5F1A, DHX16, CHERP, DCAF1, NARS1, SRPRA, PTGES2, NUP43, RUVBL2, NCOA5, MAT2B, ATP13A1, NELFE, EIF2A, TBL1XR1, CAMSAP3, NUP93, RBM5, AFG3L2, VDAC1, TPM3, DNAJC3, CAT, AP3D1, MAD1L1, ATIC, SRSF7, UTRN, ABCB7, DPYSL3, CTBP2, POGZ, DDOST, VPS26A, CTNND1, H1-3, LAMA5, SF3A3, DHX36, RAN, PSMD4, RCL1, PDZD8, LYAR, NOC2L, MATR3, SNRPA, MPRIP, P4HA1, MRPS22, TRIM28, KPNA3, MFN2, DDX52, CLTC, TGM2, TARS1, CPSF7, PDCD4, ACAT2, ARHGAP1, ATP2A2, LGALS3, MYO5A, RPS4X, HNRNPH3, PABPC4, RPL18, ANP32B, ANP32A, ACOT7, DHX38, DDX1, STK11IP, CCT2, KCTD12, SPIN1, CTSA, SNRPA1, IPO7, OTUD4, LGALS7, MAPK6, AGPS, VCP, NOL6, ACTR2, SDC1, JAK1, NT5E, EIF2S2, HNRNPR, AHNAK, RCC1, ECHS1, NIBAN2, YWHAE, ANO10, TGFBI, CD63, PPP1CC, DHCR7, PES1, PURA, SVIL, DHX35, NPEPPS, HSP90AB1, MAGT1, PDIA3, PIGK, HNRNPU, HAX1, GFPT1, PAICS, RALY, PSMA5, SERPINB12, SEC23A, NSF, ETFB, CCT8, PSMA1, CTNNA2, TBL2, PFKM, PDLIM7, CHCHD3, DDX56, PDCD11, EPPK1, ENO1, CTNNBL1, AUP1, ITGA5, ITGB1, RPL24, CLIC4, SUCLG2, PPP3CA, RPL8, AIMP2, CYC1, POR, ACAD9, EHD4, EFNB1, SLC25A11, IMMT, DSG1, CLTCL1, SMCHD1, CPD, PHB1, BCLAF1, SEH1L, MACROD1, CTSD, RPL7A, H4C1, CPSF2, SMC1A, CSE1L, RIF1, AP1G1, GEMIN5, ACADM, LSS, SART1, DYNC1H1, DCTN2, STT3B, NFXL1, ZNF185, VPS18, BCKDK, MBNL1, LASP1, RANGAP1, ATP5F1B, H1-5, GOLGA5, L2HGDH, TBL3, HCFC1, SPG7, TFRC, FLNA, NUP98, DDX21, PTPRK, RPL14, C1QBP, NUCB1, SAE1, TOMM70, UBAP2L, PDHA1, PTCD3, SLC49A4, CCT6A, CAND1
Column: 41467_2017_1366_MOESM5_ESM.xlsx-proteinGroups-Unnamed_2
Caption: The proteomic mass spectroscopy data have been submitted as an excel file (Supplementary Data **2**)  Supplementary Data 2

Genes (17): AMER1, IGFBP2, IFIT2, FGFBP1, BCO2, GRAMD2A, SNAI2, CCND1, NGFR, SNAI1, CDH11, TBP, FBXO32, TWIST2, MMP10, CTBP1, WNT10A
Column: 41467_2017_1366_MOESM4_ESM.docx-1-CTCF
Caption: 4 siRNAs provided as a single reagent (Dharmacon). For siRNA transfections, Lipofectamine RNAiMAX (Invitrogen, **1**)  Supplementary Data 1

Genes (7): CXCR1, MMP1, HAS2, BMP2, MMP10, IGFBP3, CXCL1
Column: 41467_2017_1366_MOESM4_ESM.docx-2-FBXO32
Caption: 4 siRNAs provided as a single reagent (Dharmacon). For siRNA transfections, Lipofectamine RNAiMAX (Invitrogen, **1**)  Supplementary Data 1

Paper: PMC5688138
